Paper: PMC12043997
Gene lists read by software from the paper's tables and supplementary files (Rummagene). Names were converted to human gene symbols, whatever the organism studied; row order is not kept.

Column: 41598_2025_99955_MOESM4_ESM.xlsx-Sheet1-Supplementary_Table_S1_135_pyroptosis-related_genes
Genes (130): NFKB1, CHRFAM7A, NOD1, ZDHHC1, GSK3B, TP53, TFAM, DPP9, SLC16A4, GSDMC, TET2, IL32, CHMP4B, NLRC4, CRTAC1, MALT1, AIM2, CHMP2A, NEK7, CHMP4C, PLCG1, EEF2K, NAIP, PTEN, CTSV, CDK9, ADORA3, CASP1, STK4, CD274, SCAF11, GSDMA, AGER, CAMP, PRF1, GSDME, VDR, HDAC6, UTS2, APOE, DHX9, GZMA, NLRP2, NLRP3, PECAM1, GSDMD, CHMP3, CYCS, PYCARD, CEBPB, PRKACA, MST1, IL1A, TRIM31, GSDMB, FGF21, DDX3X, PKM, IL1B, GPX4, CHMP7, ZBP1, MLKL, CARD8, CASP3, SDHB, METTL14, NLRP6, HMGB1, FNDC4, SQSTM1, PJVK, NOD2, NLRP7, IRF3, IRF1, TRIM24, TSLP, CHMP4A, PTGS2, IFI16, EPHA2, METTL3, CASP4, TNF, APIP, CHMP6, GBP1, MPEG1, STAT3, CASP6, UBR2, ADORA1, NLRX1, NLRP1, SIRT1, TP63, BAX, PCSK9, PGF, CASP8, TXNIP, CPTP, CHMP2B, FNDC5, IL6, BAK1, PRDM1, TIRAP, FOXO3, IRF2, TREM2, CASP5, ELANE, IKBKE, NFE2L2, ELAVL1, IL18, ADORA2A, P2RX7, ABL1, TLR2, TREM1, ADORA2B, BRD4, GZMB, BSG, DPP8, GJA1, CASP9
